Paper: PMC3933626
Gene lists read by software from the paper's tables and supplementary files (Rummagene). Names were converted to human gene symbols, whatever the organism studied; row order is not kept.

Column: pone.0089441.s002.docx-0-Gene_name
Caption: **Table S1**  Gene-level p-values for the Glia-Oligodendrocyte pathway in schizophrenia dataset. (DOCX)  Click here for additional data file
Genes (52): ASCL1 ASPA BCL2 BOK CD9 CDK5 CDKN2C CNTN2 CTNNB1 CXCR4 DLX1 DLX2 DRD3 EIF2B1 EIF2B2 EIF2B3 EIF2B4 EIF2B5 ERCC2 EXOC4 FOXA2 GLI3 GSN GSTP1 HDAC10 HDAC11 HES1 HES5 ID2 ID4 KCNJ10 LINGO1 LYN MYRF NF1 NKX2-1 NKX2-2 NKX6-1 NKX6-2 NOTCH1 OLIG2 PLP1 PPARG RTN4 SHH SOX10 SOX11 SOX6 SOX8 SOX9 TP73 ZNF488
